Paper: PMC8112159
Source: Rummagene, which extracts columns of genes from supplementary tables. Genes are given as human symbols even where the study used another organism, and not in the table's order.

Column: v1.xml-Table_1-ID
Genes (51): BAZ1B, MAP4K2, ULK1, SIK3, PDPK1, MKNK2, MAPK6, PIP4K2C, LYN, SIK2, BMP2K, BTK, SRPK1, CDC42BPA, MAST2, MAPK8, RIOK2, PRKCA, STK3, SMG1, AAK1, EIF2AK4, DYRK2, RPS6KA3, TRIM33, EEF2K, CDK14, PRKCD, MAP4K4, NEK1, TTN, MAP3K1, WNK1, PIK3C3, RIPK1, FYN, NEK4, PIK3AP1, CLK4, PI4KB, GTF2F1, MAP2K4, SRPK2, STK4, BAZ1A, PAK4, AAMDC, AXL, CDK18, GRK2, RPS6KA1

Column: v1.xml-Table_3-z-score
Genes (20): PPARG, BAD, DAXX, RB1, MAP2K4, CHP1, CREBBP, RUNX1, FYN, SERBP1, PTPN11, MAP4K2, SEPTIN5, CABLES1, IFIT3, BTK, BLNK, RAB1A, SEPTIN9, ADD2

Column: v1.xml-Table_3-Proteins
Genes (28): MX1, CREBBP, PRP4K, PRKCD, CBL, MAPK8, MAP3K1, TSC1, BLNK, FYN, PIK3C3, PTPN11, MAP2K4, FOXO3, PTPRO, DAXX, NCF1, ARID1A, BTK, SERBP1, SRPK2, ARHGEF7, ADD2, PRKAR1B, HSP90AB1, ANLN, IFIH1, PALM2AKAP2

Column: v1.xml-Table_3-Unnamed_6
Genes (34): PTPN11, ARHGEF7, HMGN1, RIPK1, IFIH1, PTPN13, LYN, MED1, MAPK8, HLA-A, PTPRO, ACIN1, HLA-C, CHN2, PRKAR1B, PAK4, STAT2, STAT1, PIK3C3, ADD1, MEF2A, PRKAG2, SEPTIN7, RIGI, AKAP13, DAXX, CHP1, BAD, RPS6KA3, ULK1, FYN, EIF2B4, RANBP2, CBL

Column: v1.xml-Table_3-Unnamed_7
Genes (38): PTPN13, PRKAR1B, IFNAR1, PRKAG2, PTPN11, ARHGEF1, DAXX, INPP5D, SEC16A, FOXO3, PIK3C3, TNFAIP3, PPM1H, BAD, LYN, CREBBP, ARHGAP1, DAPP1, FYB1, CBL, MAPK6, HLA-C, PDE6A, HLA-A, EIF2B4, MAP3K1, PRKAR2A, FGD3, MAPK8, MEF2A, PRKCD, RIPK1, ARID1A, STAT1, ATF4, PTPRO, RPS6KA3, DOT1L

Column: v1.xml-Table_3-Unnamed_8
Genes (36): PRKAR2A, RPS6KA3, GRK2, NR2C2, PRKAG2, STAT1, TNFAIP3, CHP1, MAPK8, INPP5D, PPP1R14B, RIPK1, PTPN11, MKNK2, CREBBP, WNK1, DKC1, PPM1H, STAT2, GNG5, LYN, DAPP1, PRKCA, ATF4, MEF2C, FOXO3, HLA-A, PTPN13, PIK3C3, DOT1L, BAD, MAP4K4, SENP7, ITGA5, CDC42EP1, MAP3K1

Column: v1.xml-Table_3-Unnamed_9
Genes (34): TTN, HLA-C, PTPN12, PPP1R14B, LYN, PML, MAP3K1, ATF4, HLA-B, PPM1H, HDAC5, SGPP1, ARHGEF1, MAPK8, TLN1, NR2C2, MEF2C, FOXO3, TNFAIP3, PRKAR2A, PRKAR1B, PRKCA, IFNAR1, STAT1, BCL3, PIK3C3, ITGA5, CREBBP, CACNA1A, RPS6KA1, PARP4, CHP1, IL6R, PDPK1

Column: v1.xml-Table_3-Unnamed_10
Genes (30): AKAP10, NCOR1, MAPK8, PDPK1, DOT1L, RPS6KA1, PPM1H, BTK, PPP1R14B, MKNK2, MAP3K1, MEF2A, TLN1, CACNA1A, WNK1, SP100, PTPN12, TTN, GNG5, PIK3AP1, VIM, PARD3, PIP4K2C, HLA-B, MEF2C, PLEKHA4, PRKAG2, FOXO3, ATF4, LYN

Column: v1.xml-Table_3-Unnamed_11
Genes (24): SMARCA4, DOT1L, KTN1, STAT1, INPP5D, LYN, PPP1R14B, MAP4K4, PTPN12, MEF2C, ATF4, EIF2B5, MARCKS, AHNAK, ASPH, PRKAR1B, MAPK8, GNG5, PIP4K2C, SMARCC1, PDPK1, ITGA5, MKNK2, PRKCA

Column: v1.xml-Table_3-Unnamed_12
Genes (21): INPP5D, SLC8A1, PTPN12, PPP1R14B, GNG5, SMARCA4, STAT1, CACNA1A, MAP4K4, PPM1H, ITGA5, MTMR3, PRKAG2, LYN, PIK3AP1, AHNAK, PRKAR2A, ATF4, PRKCA, PTGER4, EEF2K

Column: v1.xml-Table_3-Unnamed_13
Genes (18): PARD3, PDPK1, PFKM, EIF2B5, PRKCD, BCAR1, PRKCA, PIK3AP1, ATF4, PRKAG2, PIP4K2C, MAP4K4, MEF2C, AKAP11, PPP1R14B, CABIN1, STAT1, ARHGEF2

Column: v1.xml-Table_3-Unnamed_14
Genes (13): PLEKHA4, RPS6KA1, ACLY, PPP1R14B, PRKAR1B, ARHGEF1, PI4KB, PIP4K2C, CLIP1, LYN, PRKCD, PRKCA, PALM2AKAP2

Column: v1.xml-Table_3-Unnamed_15
Genes (8): PI4KB, PRKAG2, INPP5D, PTGER4, ATF4, GRB10, PPP1R14B, AKAP13

Column: v1.xml-Table_3-Unnamed_16
Genes (7): AKAP11, PDE6A, INPP5D, MEF2C, PRKCA, SMARCC2, PRKAR1B
